Source: Rummagene, which extracts columns of genes from supplementary tables. Genes are given as human symbols even where the study used another organism, and not in the table's order.

Genes (6): PRDX5 IDH3A IDH3B MGST3 SELENOW IDH2
Column: v1.xml-Table_2-Gene

Genes (5): PRDX5 SELENOW GSR IDH3B GLRX2
Column: v1.xml-Table_3-Gene

Paper: PMC3390784
